Gene lists read by software from the paper's tables and supplementary files (Rummagene). Names were converted to human gene symbols, whatever the organism studied; row order is not kept.

Genes (24): ADH1C, AQP1, CCDC102B, CCL19, CLEC14A, COL3A1, COL4A1, DIPK2B, GJA4, HEYL, HIGD1B, IL33, MGP, MYH11, NOSTRIN, NR2F2, PLAT, PLVAP, ROBO4, SMOC2, SOD3, UBD, VWA1, VWF
Column: pone.0029922.s001.pdf-0-GeneName
Caption: expressed compared to primary tumor cells from stage 4 patients alive at 5-year follow-up (**Table S1**)  Transcripts differentially expressed between BM-infiltrating GD2 positive cells and primary tumors from i) patients dead of stage 4 NB, ii) patients with stage 4 NB alive at 5 year follow-up, and iii) patients with stage 4 NB, irrespective of outcome, selected by SAM analysis.(PDF)  Click here for additional data file

Genes (26): A2M, C1R, C1S, CCL21, CGNL1, DOCK6, FCN3, GPC3, GPR4, GUCY1A1, INS, KCNJ8, LRRC32, MMRN2, NPR1, NTRK1, OLFML2B, PTGDS, PTPRB, RARRES2, SEMA3G, SPON2, SPRY1, SYNPO, TNXB, USHBP1
Column: pone.0029922.s001.pdf-1-TMEM16A

Genes (25): AFAP1L2, AOC3, BCL2, C1QTNF5, COL18A1, CYB561, EGFL7, ESAM, FMO3, FZD4, GALNT18, GGT5, GNG11, IFI27, IGF2, KANK3, MMP11, NKD2, PDGFRB, PRELP, PRPF19, PTH1R, RGS16, TPPP3, TTYH1
Column: pone.0029922.s001.pdf-2-C7

Genes (21): ACVRL1, ADAMTS9, APLN, ARHGEF25, CIRBP, CLDN5, CX3CL1, DPT, FILIP1L, HEPH, IGFBP3, OLFML1, PARM1, PLXDC1, PROCR, RBP5, TGFB3, TMEM204, TNS2, TSPAN12, TSPAN9
Column: pone.0029922.s001.pdf-3-FMO1

Genes (21): ABCG2, ABLIM3, CLSTN3, CYYR1, DKK3, EFCC1, FLT1, HEY1, HRC, IP6K3, ITGB4, ITM2C, LAMC3, PAPLN, POLR3E, RAB6B, RASIP1, RSPO3, SEMA5B, SLCO2B1, TAF5L
Column: pone.0029922.s001.pdf-4-C10orf10

Genes (22): ACP2, ADAM33, ADAMTSL2, ARHGEF9, AZGP1, CCDC3, CCR3, COX4I2, CYP27A1, ERG, ITGA6, NCALD, NFIA, OLFM1, PAQR8, PFDN6, PLA2G5, RAPGEF3, RASGRP3, SEPTIN4, SLC30A4, ZBTB6
Column: pone.0029922.s001.pdf-5-BRD3

Genes (22): ATM, ATP2B4, CCDC71, COLEC11, EMID1, GGT7, GPR162, GPRC5C, GUCY1B1, MRGPRE, NOL4L, NOS3, PLLP, PLPPR4, PROS1, RALGDS, RASL12, SLC39A7, SYTL2, TDRD10, TNFRSF4, TNFSF4
Column: pone.0029922.s001.pdf-6-ANGPTL2

Genes (18): C1QTNF1, CHST2, CPEB3, FZR1, GPRC5B, KIAA0930, KRTAP6-3, MCAM, MPHOSPH8, PLEKHG1, RTL5, SEMA4C, SLC22A17, TOM1L1, TTC17, ZFYVE9, ZNF264, ZNF282
Column: pone.0029922.s001.pdf-7-HSPA12B

Genes (21): APP, BTBD3, CD47, COX6B2, DNAJB2, DTNB, EXOC3L1, FAABTP, GPLD1, IFNA4, KRT84, KRTAP13-4, LZTS1, MFHAS1, OPN1LW, OR5H1, PPP1R12B, RAD23B, RAPGEF3, TTC33, ZNF337
Column: pone.0029922.s001.pdf-8-NR1D2

Genes (18): BSPRY, CALM1, CD2BP2, HIVEP2, IGDCC4, IL17RE, ITGA1, KLK2, OPN4, PANK2, PDAP1, PLPP1, PTCH2, PTPN3, SEMA4F, TAAR2, ZKSCAN5, ZNF652
Column: pone.0029922.s001.pdf-9-HDAC11

Genes (21): ADCK2, BICD1, CBX7, DRD2, FAM167B, GBA2, GPR161, HNRNPAB, HSD17B1, IL9R, MAGED4, MOB3C, NAP1L4, NOTCH4, PRRT1, RER1, STK32C, SUOX, TINAGL1, TMEM255B, UGT2B10
Column: pone.0029922.s001.pdf-10-KIF3C

Genes (19): APOLD1, C6orf89, DCLK2, DOCK9, GPR146, MUC3A, MYOG, NPFFR1, PACSIN2, PNMA2, PPP1R3F, SLC44A1, SLC45A1, ST3GAL4, STARD9, TSPAN1, ZFP90, ZNF182, ZSCAN1
Column: pone.0029922.s001.pdf-11-ACAD10

Genes (14): AIRE, AKT3, CHRNB2, CLASRP, CLCN1, GPR37L1, MLEC, PLG, POLE, PTK2, PTP4A3, RXRB, SAP18, USP31
Column: pone.0029922.s001.pdf-12-THC2557626

Genes (15): CMTR1, CNDP2, GJC2, JRK, KRTAP2-1, MADCAM1, NDUFC2, PHC1, PPIP5K1, PRIMA1, SF3B3, SMARCD2, TECPR2, TIPE1, ZSWIM8
Column: pone.0029922.s001.pdf-13-ACADS

Genes (19): C17orf58, CDIPT, CELSR2, CHD8, FAM181A, FBXW4, GPR42, HS1BP3, KCTD2, KLHL42, KRTAP4-12, LMAN1L, LPIN3, MECP2, PRMT7, RAB35, SIRT3, SLC23A2, VPS35
Column: pone.0029922.s001.pdf-14-TEX2

Genes (21): ABHD6, AP3M2, CACUL1, CKAP5, CLDN7, DAB1, EGLN2, ELF5, FRMD1, GOT2, GPAT4, HDHD3, LENG9, SCNN1B, SETX, SNAP29, SPG7, TMEM9, VPS13D, WDR7, ZNF346
Column: pone.0029922.s001.pdf-15-INTS5

Genes (23): APTX, CCDC25, CIMAP1D, CYBC1, DNAL4, FBXW11, FLT4, GRB2, ILRUN, JAK3, KIF13B, MEPCE, PIK3R4, PLCG1, RAB14, SART3, SCARF1, SPIDR, SUPV3L1, TFF1, TMEM248, UBE2Z, ZMYM3
Column: pone.0029922.s001.pdf-16-LOC56757

Genes (29): ABCB7, AP2A2, APOM, BANP, BAZ1B, C5AR2, CHMP7, CLASP1, CLPX, CSNK2A2, CXXC1, DDHD1, DGCR2, FTSJ3, KCTD10, KLHL12, MED28, NCOA4, NSD3, OPRD1, PCBD2, PHETA1, PPIL2, PRSS8, RAF1, REXO4, SLC66A2, TCEA2, ZNF780B
Column: pone.0029922.s001.pdf-17-ST13

Genes (23): AFF4, ASB7, BROX, CA5B, CD46, CDC42SE2, CLEC2D, CSNK1G3, DERL2, FKBP1A, HSPA4, LIN7C, METTL21A, MMADHC, MRPS30, NR2C2, RASA2, RBM3, SNX5, SRSF10, SRSF6, UBA6, UBE2D1
Column: pone.0029922.s001.pdf-18-UXT

Genes (15): ATP11B, BTG1, CAT, CCNT2, DDX3X, FYRD1, KATNBL1, LCOR, LRIG2, MSRB1, PSEN1, SLC6A6, STK4, STT3B, VTI1A
Column: pone.0029922.s001.pdf-19-GTF3C3

Genes (19): AGO4, ALG13, ANKRD44, ATP11C, BCL2L13, CLMB, DOCK11, ELOVL5, H2BC5, HPS1, MCL1, MTFP1, NLRP1, PPP1R15B, RAB27A, RCC1L, RNF141, TGFB1, UBE2W
Column: pone.0029922.s001.pdf-20-BE168511

Genes (17): CCNL1, CEBPG, CFLAR, CMTM7, ERLIN1, GLRX, H2BC3, KCNN4, MAP2K3, MED23, NIN, PHC3, PRKAA1, SERPINB8, U2AF1, USP3, ZFY
Column: pone.0029922.s001.pdf-21-BE696323

Genes (16): ATP13A3, DHFR, FAM8A1, FEM1C, GOPC, H2AC15, H2BC17, H2BC9, KLHL7, MAN1A1, MICB, RFLNB, SKP2, SMPDL3A, TAB3, TIA1
Column: pone.0029922.s001.pdf-22-ZMYM2

Genes (18): ARID5B, CCNB1, CD79A, FAR1, GABPB2, HK2, IL17RA, MCUB, PABIR2, PTP4A1, RAP2C, RP2, RRP1B, SERPINB1, TOB1, VCPIP1, VSIR, ZBTB7B
Column: pone.0029922.s001.pdf-23-SPECC1

Genes (20): ACER3, ADAM9, ATP23, CNN2, ELF4, EMP3, FEM1B, H2AC19, H2AC20, JMY, LRRC25, NAMPT, NUAK2, SERP1, SERTAD2, SLPI, SOD2, TLE3, TRIB1, ZFAND5
Column: pone.0029922.s001.pdf-24-COTL1

Genes (20): CDA, CEBPA, CEBPB, CEBPE, FNDC3B, H2AC21, KIF23, MXD1, NCF4, NOD2, PLK1, PYGL, RAC2, ROPN1L, SLC30A1, SUSD3, SYTL1, TMC8, TUT7, UCN2
Column: pone.0029922.s001.pdf-25-ABL1

Genes (21): APOBEC3B, BST1, CST7, FGR, H2AC7, ICAM3, ID2, IKZF1, ITGAL, KLF6, MLC1, MPIG6B, NFKBIZ, NIBAN3, OTUD1, RAB11FIP1, RIN3, SPI1, STXBP2, TAGAP, ZSCAN10
Column: pone.0029922.s001.pdf-26-IGHD

Genes (22): ALOX5AP, ANPEP, C11orf21, CD69, CSTA, CXCL1, CXCR2, FCRL5, G0S2, HDC, KRT23, LGALS12, LILRA5, MYO1G, NCF1, NFE2, P2RY2, POU2AF1, TMEM154, VNN2, ZBTB24, ZC3H12A
Column: pone.0029922.s001.pdf-27-PTPRE

Genes (23): AQP9, BLK, CAMP, CD177, CD19, CD37, FCAR, FCN1, FCN2, FOLR3, FPR1, HSH2D, IL18RAP, IL1B, LILRA3, LYZ, MGST1, MNDA, RETN, RGR, SERPINB2, SIGLEC5, SLC16A3
Column: pone.0029922.s001.pdf-28-STK17B

Genes (29): ACTL6A, C18orf21, CHCHD5, CLPX, COMMD1, COMMD4, COP1, DDX20, DHX36, FKBP3, LARP1B, MARK3, MLX, MRPL57, MTHFD1, NOLC1, NUTF2, PDCD7, PSMA3, RAMAC, RPF1, SF3B1, SLC25A32, SNRPG, SNW1, SSNA1, TSN, USP16, ZNF326
Column: pone.0029922.s001.pdf-30-GeneName

Genes (30): AKAP8, BTBD7, COA8, CSE1L, DMAC2L, DNAJC2, IFRD2, IFT25, MAGOH, MRPL53, MRPS18C, MSH2, NDUFAF7, NFYC, PHAX, PPWD1, PSMC2, RAF1, SAP30L, SNRPD3, SRSF10, STX10, TIAL1, TPGS2, TRIM13, ZNF317, ZNF558, ZNF562, ZNF639, ZNF655
Column: pone.0029922.s001.pdf-31-RG9MTD1

Genes (27): ARK2N, ATP5MF, CDK7, CNOT1, CPSF6, DDX47, DIS3, DNAJB11, FANCM, FBXO9, HNRNPC, IMPA1, LZIC, NDUFV2, OSBPL8, PHAF1, POMZP3, POP4, PPP1CC, PRICKLE4, PRKRA, RMP64, RPL26L1, RPS28, SNRPD1, TRAF7, YRDC
Column: pone.0029922.s001.pdf-32-PLEKHJ1

Genes (28): ABCB7, ACP1, AK2, CRIPT, CRKL, DENND10, DNM2, EDC3, EIF3M, FBXL12, HSPA14, IFT20, ITCH, LAMTOR5, MCTS1, MDH2, MKLN1, MRPL47, PMPCA, RNF2, ROCK1, SF3B6, SLC35B1, SPRTN, TCEA1, UBFD1, UTP11, ZNF561
Column: pone.0029922.s001.pdf-33-NHP2L1

Genes (25): C19orf53, CDK4, CENPP, CHCHD5, COPS4, GSTZ1, HDAC8, IMMP1L, KGD4, KLHL18, KMT5A, MRPL4, MRPS14, NUP88, OPA1, OTUB1, PPM1B, PXMP4, RSL24D1, SNRPB2, SRSF11, TMA7, TMEM14B, USP1, ZDHHC20
Column: pone.0029922.s001.pdf-34-CHCHD2

Genes (24): ANKRD13A, CCZ1B, CHRAC1, COX16, DCAF7, EXOSC8, LSM8, METAP2, METTL6, PPFIA1, PPP2R2A, PUS7, RAE1, RECQL, SH3GL1, SLC25A20, SNRPA, SNRPB, SNRPC, TIMM9, TXN, USP39, WDR36, ZNF8
Column: pone.0029922.s001.pdf-35-ENST00000310344

Genes (28): AGFG1, ARMC10, ASB7, BACC1, CDC42SE2, CGGBP1, COPS8, DNAJC8, DNTTIP1, GET3, HAUS1, HAUS6, HP1BP3, ING2, MAPK6, MAPK7, MEA1, MRGBP, PMPCB, PSEN1, RARS1, RNF113A, SEPHS1, SKA2, SYNJ2BP, TDP1, TIPRL, ZBED5
Column: pone.0029922.s001.pdf-36-SMC1A

Genes (24): ALG9, BUB3, C1QBP, CREBBP, DDT, EEF1E1, EIF2B1, EMC8, FKBP1A, ITGB3BP, MAPK14, MRPL42, MTPN, NDUFS4, POP1, PTEN, RASA2, RSPH9, SNRPE, TFAM, TXNL4B, UCHL3, UIMC1, ZDHHC3
Column: pone.0029922.s001.pdf-37-PPM1A

Genes (25): ANKRD49, ATP23, CDK5RAP2, CLEC2D, DHPS, GLRX3, HMGN2, MLH1, MRPL39, MRPL54, NGLY1, ORMDL2, PABIR3, PSMB3, PSMC4, PSMD8, RTRAF, SIAH2, SLBP, SMG1, SRP9, TIMM17A, WDR26, YPEL5, ZNHIT3
Column: pone.0029922.s001.pdf-38-C7orf11

Genes (24): ANAPC15, BRWD3, CCNK, E2F3, EMC4, ENTR1, ENY2, HIGD2A, KDM1B, KLHDC2, MIEN1, POLR2D, PPP2R3C, RAN, SELENOF, SH3GLB1, SRPK1, SRSF2, TBC1D7, TDG, TMEM161B, UCK2, ZFX, ZIK1
Column: pone.0029922.s001.pdf-39-MTF1

Genes (26): AGPAT5, ATP5MJ, BTG1, CSNK1A1, EDRF1, GRPEL2, HNRNPA3, HSPA4, IMPDH1, MPC2, NAA10, NHP2, ODF2, PRPF18, RCBTB1, RNASEH2B, SAR1B, SMC5, SNF8, SNX5, SON, UQCRC1, YY1, ZCCHC8, ZDHHC12, ZNF256
Column: pone.0029922.s001.pdf-40-CTDSPL2

Genes (22): ARIH1, BOLA2, BUD31, DHX15, EEF1B2, EIF3I, GID4, ING3, JTB, KIAA1143, LRIG2, MCM6, MED1, PEX10, PEX13, SBNO1, SLC25A33, TFRC, WDHD1, ZNF207, ZNF614, ZP3
Column: pone.0029922.s001.pdf-41-ENST00000340534

Genes (20): ADAR, ANKRD2, ANP32E, BCL2A1, CCNT2, CSNK1G3, DOCK7, GNA12, HBP1, IREB2, LIN7C, LRR1, MARK2, MTHFSD, POLE3, PSRC1, RBM25, RLF, TALDO1, ZNF628
Column: pone.0029922.s001.pdf-42-2_-PDE

Genes (23): BCAS2, CCNE1, CDCA3, CHAF1B, CIART, COQ2, DR1, ELOVL5, GMPPB, INCENP, MCAT, MMADHC, NUDCD2, NUDT21, POLR2J, RAB5IF, SLC16A1, SZRD1, UBA52, UBE2D3, UBR7, UQCRFS1, YWHAE
Column: pone.0029922.s001.pdf-43-FAM96A

Genes (20): AFG2B, ATPAF2, AVL9, BID, CAPN1, CEP76, CFLAR, CMC2, DENR, DUSP12, GSR, NOP10, ORMDL1, PLGRKT, RLIM, SIVA1, SMARCD1, TENT2, TRMO, VPS25
Column: pone.0029922.s001.pdf-44-SFXN1

Genes (19): ATP5MG, CNIH4, COL14A1, COXFA4, EIF3F, FAM76B, HUS1B, MIS18BP1, RHOG, SDHB, SIAH1, SMAP1, SPCS1, SRA1, SRSF7, TKT, TTC39C, UXT, XRN1
Column: pone.0029922.s001.pdf-45-BG205572

Genes (24): ATP5F1B, BNIP2, CA5B, CKS1B, CXXC5, DENND1A, DNAL1, G2E3, H2AC11, HACL1, ILF2, MAD2L2, MPHOSPH9, PCNA, PDS5A, PIGA, POLA2, RBM18, RFC4, SLC6A6, SNRNP27, TGFB1, TRDMT1, YKT6
Column: pone.0029922.s001.pdf-46-RMND5A

Genes (19): ARMC8, ASB1, COPS3, EID3, EIF5A, FIRRM, GPX7, H2AZ1, MAPKAPK3, NAA50, NT5DC2, PRELID1, SAAL1, SCYL2, SLC25A5, SNRPA1, TRA2B, USF2, USP3
Column: pone.0029922.s001.pdf-47-GPSM2

Genes (18): ANKRD44, APOM, ARHGDIA, CANT1, CHML, LSM3, MIER1, MNS1, PHC3, RNMT, RPL34, RPL35, SDHAF3, SNRNP25, SP1, SPDL1, STT3B, XRCC4
Column: pone.0029922.s001.pdf-48-NFYA

Genes (23): CAMTA1, CCDC59, CENPO, COPE, CTPS1, DTYMK, FYRD1, H2AC17, HAUS3, IER3IP1, IFRD1, KATNBL1, MASTL, NIN, PDK1, PPIH, RFLNB, RHOF, RSPH3, SEPTIN11, TMEM33, UFM1, VRK1
Column: pone.0029922.s001.pdf-49-RHOA

Genes (21): CBLL1, CYB5R4, DERL2, ENAH, KNTC1, LGALSL, MALT1, NAPG, PANK3, PTPRJ, RABGEF1, RNF114, RNF170, RPA3, RPS2, SAR1A, SERPINB8, SLC25A40, TMEM237, TMEM70, UBE2S
Column: pone.0029922.s001.pdf-50-CHAF1A

Genes (18): ADAM9, CCSAP, DDX3X, DOT1L, ERGIC1, GLRX, H2AX, HELLS, JMY, METTL21A, MRPS30, MSRB1, PAFAH1B1, POC1A, SPATA33, SUV39H2, UBE2D1, UBE2D2
Column: pone.0029922.s001.pdf-51-RPL22L1

Genes (19): AGO4, CCNL1, FAR1, GNG5, H2BC26, KCTD9, LSM11, NAA30, NDC80, NHLRC2, RPL23A, SAP30, TAF10, TIFA, TMX3, UBE2J1, VCPKMT, VTI1A, YOD1
Column: pone.0029922.s001.pdf-53-ENST00000331406

Genes (19): ANKHD1, CEP128, CKLF, EIF4EBP1, NR2C1, NR2C2, PCGF5, PDK3, PGAP1, PHTF2, RCC1L, RFC5, SHCBP1, STK38L, SYNCRIP, TMPO, TPI1, ZMYM5, ZSCAN2
Column: pone.0029922.s001.pdf-54-RP11-114G1_1

Genes (15): ABHD5, BCL2L13, FANCB, IL17RA, KPNA2, MCFD2, MSI2, MYBL1, PIAS2, RBM33, RELT, RNF141, TMC8, ZBTB7B, ZNF273
Column: pone.0029922.s001.pdf-55-BC000604

Genes (16): CENPH, CNOT6, DBF4, DHFR, EIF4A2, H2AC14, KLHDC7B, LRRC57, MXD1, PIF1, PRKAA1, RPE, SKIL, SPECC1, UHRF1, WDR76
Column: pone.0029922.s001.pdf-56-BC015962

Genes (17): AGO2, ALG13, APBB1IP, CD44, CDKN2C, DPH3, EAF2, EHD1, FAM8A1, FANCI, H3C4, MYCBP, NFKBIZ, PPP4R2, SMCHD1, TICRR, TRIM59
Column: pone.0029922.s001.pdf-57-MDM4

Genes (24): ATP11B, ATP11C, CEBPG, CENPE, CKAP2, ECT2, FABP5, FGD3, FTHL17, H2AC25, HIF1A, HMGB2, IMPACT, KTI12, MAPK1IP1L, NAMPT, NUDT1, ODC1, ORC6, RMI2, RNASEH2A, TCP11L2, TIA1, VSIR
Column: pone.0029922.s001.pdf-58-THC2402213

Genes (23): CDC40, CEBPB, CEP152, FAM209A, GMNN, H2BC15, HDAC4, ID2, IER5, MED23, MTFP1, NFIL3, PLP2, SEPTIN9, SIN3B, SMC4, TRIO, TSPAN10, TSPO, TTC32, TTYH2, UBE2T, ZNF197
Column: pone.0029922.s001.pdf-59-C15orf23

Genes (23): CCNL1, CDKN3, G0S2, GMFB, GRK2, H2AC20, H2BC13, H2BC14, LCOR, MAX, MTFR2, NOCT, PA2G4, PRC1, PTP4A1, RC3H2, RIN3, ROPN1L, SERP1, SPC25, SPIB, SUSD3, TAB3
Column: pone.0029922.s001.pdf-60-SERPINB1

Genes (19): AKIP1, BAG4, EMP3, GALR3, GOPC, H2AC12, H2BC12, H2BC17, H2BC21, KLF6, MFSD2A, NRAS, PPP1R15B, RAC2, RAP2C, RPL39L, SGO1, TUT7, WDR62
Column: pone.0029922.s001.pdf-61-AJ293393

Genes (18): ACSS2, AUNIP, CCNA2, CDT1, CENPM, CEP55, ENDOG, GABPB2, GCA, H2BC12L, H2BC5, H2BC9, HAUS2, KIF20A, LRRC25, NDC1, POLQ, ZWINT
Column: pone.0029922.s001.pdf-62-CF529502

Genes (17): ABL1, AGAP3, AURKA, BUB1, CEBPE, DEPDC1, DLGAP5, H2AC15, H2BC3, IKZF1, LILRA4, RP2, RUMY1, SERTAD2, SPCS3, TLE3, VCPIP1
Column: pone.0029922.s001.pdf-63-AV739735

Genes (24): ADM, CEACAM4, CENPN, E2F7, EAF1, FCRLB, FEM1B, FNDC3B, GTSE1, KIF11, NCF2, NEK2, ORM2, OTUD1, PLK1, PTTG2, PYGL, RAD54L, RRM2, SLPI, STXBP2, SYTL1, TOB1, UTS2R
Column: pone.0029922.s001.pdf-64-KLK3

Genes (25): ARHGAP15, ASF1B, CD69, CDC20, CEBPA, CENPW, DYNLL2, ELF4, EZH2, F5, H1-3, IRX3, IRX5, MELK, MIDN, MYO1G, NUB1, PABIR2, PARPBP, PHF19, RAB11FIP1, SERPINA1, SKP2, SLC11A1, TPX2
Column: pone.0029922.s001.pdf-65-KIAA0179

Genes (20): ARHGAP11A, BST1, CDC25C, E2F1, ESPL1, GINS2, H1-4, H2AC21, ITGAL, KLHL7, KNL1, NIBAN3, NPAS3, PKMYT1, SDE2, SOD2, SPAG5, SPI1, WNK1, ZSCAN10
Column: pone.0029922.s001.pdf-66-AL832717

Genes (24): ALOX5, ANXA8, BUB1B, CDCA5, CHEK1, CKS2, FANCD2, FGR, H2BC11, HK2, ICAM3, KIF15, KIF2C, KIF4A, NCAPH, NUF2, NUSAP1, OIP5, POU2AF1, PPIG, PRAM1, PRTN3, SPAG9, TMEM154
Column: pone.0029922.s001.pdf-67-HMMR

Genes (25): ALOX5AP, ASPM, CCNB1, CD37, CDA, FCRL5, H1-2, H2AC18, H2AC7, H4C1, HASPIN, IL1B, LGALS12, MAD2L1, MLC1, PLAC8, PTPRE, PTTG1, RTKN2, SLC30A1, TAGAP, TROAP, TYMS, ZBTB24, ZC3H12A
Column: pone.0029922.s001.pdf-68-PLAUR

Genes (27): ANPEP, BLK, C11orf21, CD19, CDC45, CDC6, CDCA2, CDCA8, CENPF, CENPU, CST7, FPR1, IL18RAP, KCNJ15, KRT23, MS4A1, NCF1, NFE2, P2RY2, PCLAF, PIMREG, SIGLEC5, SLC16A3, STK17B, TNNT1, TREM1, UBE2C
Column: pone.0029922.s001.pdf-69-GPR84

Genes (27): APOBEC3B, ARG1, BIRC5, CCNB2, CD177, CSTA, CTSG, FCAR, FCN1, FCN2, FOLR3, HCAR3, HSH2D, KIF23, LILRA2, LILRA3, LTF, LYZ, MBD2, MCEMP1, MNDA, PPBP, PRG3, RETN, RGR, TAGAP, VNN2
Column: pone.0029922.s001.pdf-70-DKFZP586P0123

Genes (7): AQP9, CAMP, CLEC4D, MPO, S100A8, S100A9, S100P
Column: pone.0029922.s001.pdf-71-ENST00000258817

Genes (30): ADH1C, AQP1, ATP1A2, C7, CAVIN1, CCDC102B, CCL19, CCN1, CD34, CLEC14A, COL3A1, GJA4, HEYL, HIGD1B, IL33, MGP, MYH11, NOSTRIN, NR2F2, PCDH12, PLAT, PLVAP, ROBO4, SMOC2, SOD3, THBS2, TNXB, UBD, VWA1, VWF
Column: pone.0029922.s001.pdf-72-Unnamed_0

Genes (31): A2M, ANO1, C1R, C1S, CCL21, CGNL1, CLDN5, COL1A2, COL4A1, CXCL14, DIPK2B, FBLN5, GGT5, GPC3, GUCY1A1, KCNE4, LRRC32, MMRN2, NPR1, OLFML2B, PLN, PRELP, PTGDS, PTPRB, RARRES2, RCAN2, SEMA3G, SV2B, SYNPO, TM4SF1, USHBP1
Column: pone.0029922.s001.pdf-73-ACTA2

Genes (27): ADCY2, ADIRF, AGT, ALDH1A3, AOC3, CCL15, CFH, DCN, DOCK6, DPT, EHD2, FCN3, FMO3, FXYD1, GNG11, GPR4, ISLR, ITIH5, KANK3, KCNJ8, MYCT1, NTRK1, PDGFRB, S100B, SPRY1, TPPP3, TTYH1
Column: pone.0029922.s001.pdf-74-COL27A1

Genes (26): AFAP1L2, COL18A1, CPXM2, DEPP1, EDNRB, EFCC1, EGFL7, FZD4, IGFBP3, INS, JCAD, MALL, MMP11, NDRG2, NID2, NKD2, PAPLN, PARM1, PLXDC1, PTH1R, RBP5, RGS16, SCN2B, SCN4B, SPON2, TNS2
Column: pone.0029922.s001.pdf-75-PLEKHA4

Paper: PMC3253802 (part 1 of 2)
